Gene lists read by software from the paper's tables and supplementary files (Rummagene). Names were converted to human gene symbols, whatever the organism studied; row order is not kept.

Genes (40): PPM1F, ANKRD33B, HLA-B, SAMD9, TAP2, RIGI, ADM, IFI27L1, PIM2, IFI44, TTC3, MEGF9, NIN, OASL, ENC1, PLEKHA4, IFIT1, CEACAM1, PSMB9, HLA-E, ZNFX1, TAP1, IFIT3, SRGN, ISG15, ZNF600, RTP4, IFIT2, ST3GAL1, RSAD2, MDK, ISG20, RNF114, IFI6, DPYSL2, HERC5, MX2, IFIH1, PNPLA2, PELI1
Column: biomedicines-10-01896.nxml--ID
Caption: RA/IFNα and DXR, but not by gIRR, in both Mino and MDA-MB-231 cell lines (**Table 2**)  Differentially expressed mRNAs during immunogenic cell death. mRNAs modulated by ICD inducers were identified selecting those whose expression was significantly different in DXR- or RA/IFNα-treated samples versus untreated ones (adjusted p-value ≤ 0.05, FC ≤ −1.3 for downregulated, FC ≥ 1.3 for upregulated), but not significantly different in gamma irradiation-treated samples. Downregulated mRNAs are highlighted in blue, upregulated mRNAs are highlighted in orangeMinogIrr vs. UntreatedDPYSL2ENC1MEGF9NINPPM1FTTC3ADMANKRD33BCEACAM1DDX58HERC5HLA-BHLA-EIFI27L1IFI44IFI6IFIH1IFIT1IFIT2IFIT3ISG15ISG20MDKMX2OASLPELI1PIM2PLEKHA4PNPLA2PSMB9RNF114RSAD2RTP4SAMD9SCAMP1-AS1SRGNST3GAL1TAP1TAP2ZNF600ZNFX1

Paper: PMC9405340
